Paper: PMC9651940
Gene lists read by software from the paper's tables and supplementary files (Rummagene). Names were converted to human gene symbols, whatever the organism studied; row order is not kept.

Column: Table_2.xlsx-25_modulated_proteins-Unnamed_1
Caption: Click here for additional data file
Genes (15): SERPINA1, ITIH2, THRB, APOE, KNG1, MRS2, SERPINA3, APOH, ORM1, AHSG, APOA1, AZGP1, ITIH1, APOB, APOA2

Column: Table_4.xlsx-Peak_area_ratio-Unnamed_1; Table_4.xlsx-RT-Unnamed_1; fmed-09-963540.nxml--Unnamed_1
Caption: Click here for additional data file
Genes (7): ORM1, AHSG, APOB, MRS2, AFM, SERPINA3, KNG1

Column: Table_1.xlsx-IDs-Unnamed_4
Caption: Click here for additional data file
Genes (92): A1BG, AZGP1, DKK3, SELENOP, ATRN, IGFBP3, APOA1, SERPINA3, CNDP1, BTD, C1R, SHBG, CFHR1, ITIH2, CSF1R, APOB, QSOX1, CPN2, VWF, SAA2, ECM1, GREM1, SERPINF1, PZP, SELL, FCN3, MASP2, COMP, FETUB, AMBP, SERPINA10, ERVMER34-1, PROC, PI16, ORM1, LUM, APOM, APOH, AHSG, F13B, FCGBP, SERPINA1, DLG4, C1S, VCAM1, MASP1, LBP, GPX3, HABP2, MRS2, C1RL, PROS1, PON1, XPNPEP1, THRB, SLC25A6, HRG, HGFAC, APOA2, PCSK9, SDC4, C1QC, C1QB, APOC2, C4BPA, CRP, APOC3, ITIH4, CFB, ITIH3, LAMP2, PRG4, FN1, KNG1, ICAM2, LPA, CFHR2, KLKB1, CD44, VASN, C1QA, SERPINF2, FCN2, CD14, PPBP, APOA4, HBB, C2, IGF2, SCN2A, APOE, ITIH1
